Paper: PMC3931526
Gene lists read by software from the paper's tables and supplementary files (Rummagene). Names were converted to human gene symbols, whatever the organism studied; row order is not kept.

Column: 1746-1596-8-93.nxml--Gene
Caption: the MI and some genetic markers that increase the risk of its occurrence (Table **1**)  List of genetic markers analyzed for the association with myocardial infarctionC3 complementC3*FCYP2J2VEGFCOX-2PGISIL-18 promoter−137 G/CPSMA6MTAPCDKN2B21993367 A/GFas promoterSerotonin transporterACENear INSIG2MCP-1
Genes (9): ACE, CCL2, CDKN2B, CYP2J2, MTAP, PSMA6, PTGIS, PTGS2, VEGFA
